Paper: PMC5558724
Gene lists read by software from the paper's tables and supplementary files (Rummagene). Names were converted to human gene symbols, whatever the organism studied; row order is not kept.

Column: 12864_2017_Article_4030.nxml--Gene
Caption: In total, we found fourteen novel variants (Table **8**)  Known genes interacting with heat stressFatYBEYUnknownSOCS2HSF1DYRK3NFAT5SSTR1CACNA2D3MED17ME3MACROD1STIP1GSTP1ATG2A
Genes (13): MACROD1 YBEY ME3 ATG2A SSTR1 DYRK3 CACNA2D3 HSF1 MED17 SOCS2 GSTP1 STIP1 NFAT5
